Paper: PMC7032155
Gene lists read by software from the paper's tables and supplementary files (Rummagene). Names were converted to human gene symbols, whatever the organism studied; row order is not kept.

Column: main.nxml--Formulation_no
Caption: gain of the enteric coating films were investigated in this study (F1~F3 listed in **Table 1**)  The comparisons of different formulations with and without GMS as a subcoating or outercoating (n = 3, mean ± SD)Sub coating level (%)F1F2F3F4F5F6F7
Genes (5): F2, F5, ATP5PF, F3, F7
